Source: Rummagene, which extracts columns of genes from supplementary tables. Genes are given as human symbols even where the study used another organism, and not in the table's order.

Genes (101): PMAIP1 ADAMTS7 AXL HMGA2 SDK1 IL33R ALDH1A2 SEMA3C SLC43A2 BIRC3 TLR2 NXN CXCL16 RSAD2 CEMIP CCL7 GBP6 KALRN IL18RAP CH25H PSMB10 PARP14 NTN1 SLCO2A1 TAPBP MMP3 BAIAP2 LRRC15 C3 FEZ1 TSPAN11 LRIG1 S1PR3 RBPJ ENPP2 ECSCR CD40 CDHR1 ENDOD1 ATP8B4 GSDMD ICAM1 ADAMTS14 KRT19 CFB SEMA4B ADAMTS5 EGLN3 CCL8 ASS1 TMEM176B CGNL1 RHBDF2 SP100 ADTRP ADAM8 AMPD3 GBP2 NFKBIA CCL11 VEGFC CXCL3 HIVEP1 HMGA1 ARHGAP22 CYRIA ADORA2B RTP4 DRAM1 LRRC32 DPY19L1 RIPK2 NES TMEM176A GREM2 ZBP1 NPY1R CCND1 PDLIM4 PSMB8 CXCL9 RAPH1 CTSC NFKBIE TNIP3 CCL20 FLRT2 RBP1 PTGES TNFAIP3 TRAF3 PCDH19 UBE2L6 CCL2 PARP10 IL2RG HP RND1 CCL5 RAPGEF3 DACT2
Column: jciinsight-8-165024-s082.xlsx-signature_to_be_reversed-up_genes
Caption: Supplemental data set 3

Genes (92): PELI2 SHROOM3 ALPL ID1 SNCAIP CDSN PPP2R2B ELFN1 PLXNC1 ATP12A MEST KCTD12 FXYD6 HAS2 COL14A1 ID3 ITGA1 GPR88 SPARCL1 CEBPA TEX15 PALMD GALNT13 COMP PPARG ELN WDR86 COL8A2 PCOLCE2 ITM2A EGFL6 TMEM26 SP7 CHRDL1 ASIC3 SUSD2 SLC1A3 VIT NELL2 GDF10 CILP DLK1 SNAI2 FXYD1 BMP4 HTR7 CDO1 SMOC1 AHRR PAPPA2 AUTS2 ID4 PTH1R ATOH8 COL9A2 NKD1 WIF1 ST8SIA2 SMAD9 ST6GALNAC2 MATN4 FBLN7 FGFR3 PCP4L1 LGR4 SLC6A2 IGFBP4 KCNE4 SCN7A TENM4 GALNT9 SMAD6 CNMD SHANK1 MEGF6 SOX9 CLEC11A EFS SCG2 MATN2 ZNF423 COL27A1 TRABD2B IGFBP2 IGF2 NTRK3 ACAN BMP5 FZD1 NOG SCUBE2 CTTNBP2
Column: jciinsight-8-165024-s082.xlsx-signature_to_be_reversed-down_genes
Caption: Supplemental data set 3

Genes (155): ACD APOF COL9A2 ADCY6 AHRR STX2 CROCC ADAMDEC1 GADD45B FXR2 DLEC1 GFRA1 PLK1 ASPG DNAL4 ASGR2 APOA5 HMGCS2 CIRSR CARMIL2 CARD10 SPACA6 FST MEST APOC4 PLG MYO15B NKD1 SETD5 MFSD6L JUP NGFR TCEAL5 CACNG7 CRLF2 APOC2 WNT16 GPR88 NCOR2 PRR11 COPG2 AMACR LTBP4 FBP1 APOD MFAP2 PHLDA3 TBXA2R TDO2 PYGO1 TTR TRAPPC8 NOTCH3 PCK1 SLC27A3 GC ATG16L2 CEBPA UNC5B SLC25A19 APOA1 CUTA FGG ATOH8 HGF DHRS4 CBLC APOC3 AGK APOA2 FGB IL20RA HPGD MCU DEAF1 ADGRL4 KCNE4 ALPL APOE ALDOB GINS2 RAB15 SAMD5 MAT1A INMT CKLF RBP4 PHF1 DNAAF5 FABP1 AHSG ABHD3 ERN2 ZFC3H1 GLDN F2 PIM3 MAPKAPK3 BRCA2 ENTPD3 VTN SLC26A7 FUS SCN7A CLEC3B HSD17B14 SOX9 SOCS1 PMS1 SLC27A5 ASGR1 ALB PLEKHG5 EPHB3 RGS5 PIGR EML2 TAPT1 LMCD1 CYP2E1 PPP1R26 APOC1 ATP12A GPR62 SLC52A3 FGA ZGRF1 AMBP IRS1 CMYA5 CLEC11A ID3 CYP26B1 CCNO C4B PCBP4 ECHDC2 DQX1 DDIT4 CACNA1A SLC30A3 DOHH ID4 RAB36 TYRO3 SLC22A3 ADAMTS16 FOLR2 ATF3 KDM4A GSTA3 FTCD MBL2 RGN NELFA
Column: jciinsight-8-165024-s082.xlsx-signature_to_be_mimicked-up_genes
Caption: Supplemental data set 3

Genes (89): MAPK6 SEC23B FBXO40 SLCO2A1 KCTD21 TSSK4 ALG6 TNNT3 HP MCEMP1 PRSS35 PSEN1 MMP3 CP AMDHD1 ATP6V0C MMP9 C3 NELFE KLHL6 ICAM1 RARRES2 CFB ADAMTS14 B4GALNT1 GADD45A ASCC1 HCLS1 SEL1L3 MMP10 LCP2 GP1BA CYBB SNRPD2 RUMY1 CITED1 SNX10 HGH1 BEND6 CPNE2 TRPC6 ENPP2 CCL20 MED29 GTF3C6 SLC9B2 COL5A3 NUDT7 CIAO2A GDF9 FAM20C LARS2 PRRT1 CLEC4D CCL5 CCL8 ASB5 NUB1 ITGAM DMPK PSMB10 RBP1 IGFBP5 C1QTNF6 SMPDL3B DYM KBTBD11 ATP6V0D2 GMFG EIF2B4 CCL7 C1QB ECM2 SPG7 NFKBIE FABP7 PEX16 CHCHD1 LBH TJP2 SLAMF8 CAMK2B CSF2RB MOCS1 PGAP4 MMP14 DAAM2 CH25H MARCO
Column: jciinsight-8-165024-s082.xlsx-signature_to_be_mimicked-down_genes
Caption: Supplemental data set 3

Genes (101): PSMB8 HP KCNE4 LRRC15 HMGA1 ID3 BIRC3 AMPD3 CCND1 FGFR3 PPARG CDSN CLEC11A CD40 CEBPA COL8A2 IL33R PCOLCE2 HMGA2 ADAMTS5 ID4 ELN NPY1R CDHR1 CCL5 ID1 TMEM176B UBE2L6 CDO1 SEMA3C EGFL6 PPP2R2B GPR88 FXYD6 AUTS2 RSAD2 RND1 ITM2A TMEM176A IGFBP4 CH25H PALMD MMP3 ASS1 RBP1 NXN RBPJ ENPP2 CXCL3 NELL2 AXL KRT19 FEZ1 CHRDL1 COL9A2 PTGES RIPK2 ICAM1 ADORA2B VEGFC GBP2 TRAF3 HAS2 LRIG1 CCL8 CFB COMP CCL20 ATP8B4 TLR2 SCG2 SLC1A3 WIF1 CXCL9 MATN2 MEST DLK1 IGFBP2 SOX9 FLRT2 EFS COL14A1 TNFAIP3 SMAD6 SPARCL1 C3 SNAI2 DRAM1 KCTD12 BMP4 PELI2 NES EGLN3 ST6GALNAC2 LGR4 SCUBE2 NFKBIA PLXNC1 CTSC CCL2 PDLIM4
Column: jciinsight-8-165024-s082.xlsx-Clustergram_for_reversed_sign-Genes-Perturbations
Caption: Supplemental data set 3

Genes (102): CUTA MMP3 C3 ITGAM APOA2 RBP4 DMPK RGS5 LBH ASGR2 MFAP2 TTR ABHD3 KBTBD11 CCL20 ALDOB APOC3 CCL8 CCL5 APOE FUS SLAMF8 CLEC11A MMP14 MBL2 HPGD GMFG HMGCS2 MEST MAPKAPK3 CEBPA CYBB CYP2E1 GADD45A DDIT4 SEL1L3 PCBP4 CFB CACNA1A AMBP APOC1 ASGR1 APOA1 PLG AHSG SOCS1 ECM2 PLK1 ECHDC2 HCLS1 MMP9 SOX9 SNX10 FGB SETD5 ALB FGG ADAMDEC1 SEC23B RAB15 APOC2 FGA RBP1 FABP7 VTN MMP10 CH25H ID3 HP CSF2RB NOTCH3 PCK1 LMCD1 ICAM1 ID4 IGFBP5 TBXA2R CARD10 NFKBIE CLEC3B C1QB APOD GC GADD45B F2 FST RARRES2 ACD LCP2 KCNE4 AMACR HGF JUP ENPP2 COL9A2 FABP1 SLC27A3 SLC22A3 FBP1 ATF3 CP PSMB10
Column: jciinsight-8-165024-s082.xlsx-Clustergram_for_mimicked_sign-Genes-Perturbations
Caption: Supplemental data set 3

Paper: PMC10243819
